Paper: PMC12191959
Gene lists read by software from the paper's tables and supplementary files (Rummagene). Names were converted to human gene symbols, whatever the organism studied; row order is not kept.

Column: curroncol-32-00322.nxml-Table_1-Target_Antigen
Genes (14): ADGRE2, CD19, CD33, CD38, CD7, CD70, CD84, CD93, CLEC12A, FLT3, IL1RAP, IL3RA, KLRK1, WT1
